Paper: PMC1779413
Gene lists read by software from the paper's tables and supplementary files (Rummagene). Names were converted to human gene symbols, whatever the organism studied; row order is not kept.

Column: ar2013.nxml--Cartilage
Caption: Genes with changing expression levels in cartilage or synovium when comparing OA with fracture to the NOFDownADAMTS1ADAMTS5MMP10ADAMTS4ADAMTS9
Genes (22): ADAMTS7 MMP11 ADAMTS3 MMP8 MMP19 ADAMTS16 MMP9 MMP15 MMP2 ADAMTS18 MMP13 ADAMTS2 MMP24 ADAMTS14 MMP28 MMP21 ADAMTS15 ADAMTS20 ADAMTS10 MMP16 ADAMTS12 MMP17

Column: ar2013.nxml--Synovium
Caption: Genes with changing expression levels in cartilage or synovium when comparing OA with fracture to the NOFDownADAMTS1ADAMTS5MMP10ADAMTS4ADAMTS9
Genes (10): TIMP4 MMP12 ADAMTS9 MMP1 ADAMTS1 MMP3 TIMP1 MMP10 ADAMTS5 ADAMTS4

Column: ar2013.nxml--Unnamed_3
Caption: Genes with changing expression levels in cartilage or synovium when comparing OA with fracture to the NOFDownADAMTS1ADAMTS5MMP10ADAMTS4ADAMTS9
Genes (12): ADAMTS13 MMP11 MMP13 MMP16 ADAMTS2 MMP28 ADAMTS17 MMP9 ADAMTS10 ADAMTS8 TIMP2 ADAMTS16

Column: ar2013.nxml--Unnamed_4
Caption: Genes with changing expression levels in cartilage or synovium when comparing OA with fracture to the NOFDownADAMTS1ADAMTS5MMP10ADAMTS4ADAMTS9
Genes (5): ADAMTS1 ADAMTS4 MMP10 ADAMTS9 ADAMTS5
